Paper: PMC13678606
Gene lists read by software from the paper's tables and supplementary files (Rummagene). Names were converted to human gene symbols, whatever the organism studied; row order is not kept.

Column: CCDT-26-8-946_SD1.pdf-1-Antibody
Genes (7): CD63, CD81, CD86, GAPDH, MCM4, MMP2, PCNA
